Paper: PMC4266651
Gene lists read by software from the paper's tables and supplementary files (Rummagene). Names were converted to human gene symbols, whatever the organism studied; row order is not kept.

Column: pone.0115387.s003.docx-0-Cytokines_and_growth_factors
Caption: **S1 Table**  Levels of cytokines and growth factors analysed by multiplex assay. (DOCX)  Click here for additional data file
Genes (18): IL7 IL6 LIF IL4 IL3 IL5 IL15 CALCA CXCL10 IL13 IL17A CCL5 IL2 CCL2 VEGFA IL10 CXCL9 IL9
